Paper: PMC13534237
Source: Rummagene, which extracts columns of genes from supplementary tables. Genes are given as human symbols even where the study used another organism, and not in the table's order.

Column: Supplemental_Tables.xlsx-Supplemental_Table_S4-Unnamed_10
Genes (1006): DNAAF19, TNFRSF10A, KIRREL1, PLPPR2, SLC22A3, KCNS3, LIFR, SLC23A2, TSPAN9, CLCN3, SLC40A1, ANTXR1, FAM171A1, ITGA3, SYNGR2, SLC52A3, PRRT2, CNTNAP3, SLC9B2, TMC6, ENTPD1, HLA-E, CCR7, LRRC8D, NRP2, EPHA2, PTGIR, SLC44A1, SEMA5B, PTPRC, NPR2, S1PR5, BEST3, TGFA, MMP14, SCARB1, TMEM59, SLC20A1, TGOLN2, ENPP3, ITGB5, LRRC3, SYT3, ABCA7, DISP2, ESYT1, SIDT2, ITGA6, TEK, CLDN16, MBTPS1, GGT7, TSPAN17, JAM3, SLC22A23, PDPN, UPK3B, SLC2A3, APLP2, SLC2A8, CD44, HLA-DRB5, DST, SLC16A6, SLC6A14, ITGA2, HM13, CXADR, MERTK, PSEN1, TMEM144, SLAMF7, ADGRG1, DUOX1, KCNQ1, FLRT2, SLC13A5, UNC93B1, ITGAE, PCDHGB4, PCDHGA7, CLSTN3, IL18R1, ATP6V0A2, TMEM154, GPR63, ELAPOR1, P2RY8, ATP1B3, BMPR1A, VOPP1, EMP2, SDC1, NFAM1, SLC39A14, GPR155, TMC7, ASIC1, RNF150, LRRC8E, FLT4, SORT1, BTN2A1, SLC19A2, ICAM1, VIPR2, ABCA5, TSPAN31, SLC38A12, DPP4, SLC35F2, PTGER2, WLS, LRP4, ACVRL1, CD8B2, ATG9B, ADGRA3, ADRA1D, CPD, MPZL3, SLC16A2, DCBLD2, STEAP3, CDCP1, MCTP1, GPRC5C, ADAM10, LRRN2, SLC4A3, KCNK6, THSD1, PCDH19, SLC47A1, TGFBR1, S1PR1, SLC46A1, SLCO4A1, VAPA, SLC41A1, NPR1, SLC2A2, CRLS1, RHBDD3, PKD2, ATP2A3, IFNAR1, ATP6AP1, ATP13A1, CLDN4, TIE1, ATP11B, VASN, LRRC32, TSPAN18, CD58, SLC2A12, GDPD5, ABCA12, PLP1, MARCHF8, TMBIM1, DCBLD1, PRLR, MCAM, SHISA9, P2RX1, ATP9A, CELSR2, ADORA1, GPRC5B, KCNN1, PCDH12, ADGRE2, ANO1, JTB, GJA5, PCDHGA4, CD22, CSF2RB, SCARA3, PTK7, CD74, SLC9D1, LGR4, WBP1L, KCNK5, TMPRSS6, BCAM, ITGA10, OR10AC1, ATP1B1, CD96, LRP6, TMEM8B, SEMA4F, ATP8A1, SLC43A2, XPR1, TLR2, SLITRK4, PLXND1, ADIPOR2, KCNJ15, SHISA2, LILRB2, ATP8B4, KCNJ2, SFT2D2, TMEM200A, IGF2R, TLR4, IL6R, ATP1A1, LMBRD2, CLMP, ZNRF3, SLC9A1, NTRK3, GPR180, IL2RB, ADGRL2, ITGA1, SEC61A2, ITGA7, ADGRF1, IL20RA, KCNG1, SLC2A6, FAS, SCAP, CSMD1, OSMR, IL17RE, GABRE, SLCO2A1, BACE2, STOM, PLXNA2, HTR7, MMP15, CLCN4, ROR2, CD300E, MEGF9, KIAA0319L, EPHA10, PCDHGB7, ENTREP3, TMEM54, SEMA6D, MMP16, ITGB4, PAM, SPINT1, DISP1, HLA-A, GPR55, NRXN1, CHRNB2, ICOSLG, IL2RA, EMP1, LRRC8B, TMEM134, F2RL1, MPZL2, TMEM156, OPN3, JPH2, CD3E, IL17RA, MLEC, SLC37A1, TMEM63B, SCARF1, RNF19A, MFSD8, PCDHAC2, TPBG, OCA2, HEPHL1, ADAM19, P2RX7, PLCD3, TMEM184A, SERINC3, SLC19A1, NFASC, CD276, CMTM6, KCNN3, IL2RG, TMEM255A, PCDH20, PTPRZ1, TNFRSF10B, TMEM87A, TSPAN3, SERINC5, PMEPA1, PCDHGB6, NGFR, TAPBPL, SLC44A5, TMEM87B, ABCA3, NPR3, RAET1E, IL13RA1, CEACAM5, FGFR4, KITLG, ADGRB2, RHBDF1, OPRK1, VCAM1, CDH2, CMKLR2, ATP7A, MC5R, TM4SF1, CD274, ADAM12, SEMA4C, SLC14A1, PLXNB1, LRFN3, FNDC3B, SLC6A6, CSPG4, COL17A1, TPCN1, SLC9A2, LAMP2, CD9, FZD5, SLC44A2, SLC16A10, SLAMF1, ATP2B4, CYBB, SLC38A4, SLC39A8, RHBDF2, LMBR1, CNR1, FURIN, IL6ST, PCDHGA11, CHRNA6, SLC1A4, SLC6A9, PTPRU, SERINC1, PEAR1, TENM2, CD83, CLDND1, ADCY5, XKRX, SYP, IGF1R, INSR, TMEM25, SLC4A7, TAPBP, EFNB3, TFRC, TMC8, SCAMP4, SLC39A3, CD164, ACVR2A, SLC29A1, TSPAN12, GPR37, SLC30A1, GRIA3, SELE, FAM234B, SLC6A3, PAQR4, SUSD6, TMPRSS11A, ROBO4, TMPRSS2, SNN, MBOAT2, TMEM63A, TMEM106B, MYADM, SIRPA, TNFRSF9, TNFRSF11A, GPR82, SSTR2, MCTP2, EPHB1, CSF2RA, KLRG2, TGFBR3, ABCB6, CD47, MFSD6, KCNJ12, FZD6, CNNM1, LY75, SUSD5, TTYH2, PTH2R, ATP10D, ADCY4, SLC8B1, ADGRL4, ATP1B2, TMEM94, IL1R1, GPR68, PHTF1, LRIG2, IGSF3, EPHB2, RNF149, LPAR1, TSPAN14, MYOF, CXCR5, TNFSF15, DSC2, F2RL2, SLC16A7, DGCR2, LHFPL2, GPM6B, SYT1, CDH19, TLR10, EGFR, KCNK3, CD4, ICOS, PCDHGA9, ITPR3, PAG1, ROBO1, SYT12, M6PR, GRM4, GTPBP1, STAB1, SGCB, SLC7A6, SCAMP5, CLCN7, ADCY3, CEACAM1, CD163L1, ATP6V0A1, ACP2, TMEM125, ITGB6, FCMR, TMEM130, EMB, TLCD3A, SPPL2B, TCIRG1, CCR5, TMPRSS4, ST14, MMP24, EDNRA, APP, NECTIN4, CCR1, DRAM1, SLC4A2, C1orf159, XG, LDLRAD3, EFNB1, ABCC1, RET, EPHB3, SLC5A3, CNIH1, CHRNB1, FLVCR1, SLC26A6, F11R, VAMP4, GPR176, DDR1, SLC46A3, NLGN4Y, FLVCR2, BTN2A2, SMO, ADAM15, CD180, RELL1, TSPAN32, ABCC5, GRIN2C, TMEM161A, STIMATE, LYSMD4, LRRN1, FLRT3, CKAP4, GHR, LRFN5, VTI1A, TMPRSS13, ADORA2B, SDK2, MAL2, LRP10, GJA1, JKAMP, SLC22A15, CLDN10, CLDN18, REEP1, PTPRH, SLC38A10, TRPC4, JAG1, GPR107, CACNA1E, CELSR1, CHRM3, TMEM106A, CD101, SELP, SEMA6A, ECE1, PLPP3, TMEM67, KCNH2, ADGRF4, SLC39A11, ATP1A3, MFSD2A, S1PR3, EVC2, KCNC4, LMAN2L, MFSD1, CA12, TYRO3, KIRREL2, PROM2, SLC39A10, CDH1, AOC3, ITGB1, SLC35F5, BACE1, SLC12A6, MFSD11, CDH24, TSPAN2, PTPRK, ITGAV, PDGFRA, MFAP3, VAMP2, IGSF9, SLC9A9, SLC39A9, LRP12, SLC2A9, HRH1, MLC1, IGSF1, LAMP1, CEACAM6, NRG1, TLR3, S1PR2, STX4, SLCO5A1, TMEM150C, TMEM170A, SLC12A7, FAT1, SLITRK6, FNDC3A, MS4A1, NCR3LG1, PERP, TMEM184C, SLC16A9, CD82, GABRP, MCOLN2, DSG3, ADGRD1, ASPH, FCRL3, SDC2, NECTIN1, DLL1, ATG9A, PTPRA, ADGRA2, ICAM2, LGR6, PTPRF, PTTG1IP, SEMA4B, MET, GPR137B, TNFRSF8, EPHA3, CLDN12, ATRN, ZFYVE27, PCDHGA3, ITGA5, C3orf52, CSF1, CNNM2, MRPS6, GPR85, ITFG1, ABCC10, CLSTN1, CDH11, RFT1, SLC12A9, DSG2, DSCAML1, SLC30A6, LAX1, EPHA5, IL12RB2, SCD, AXL, ADAM8, ATP9B, CANX, CLCA2, KREMEN1, ATP13A2, HEPH, VAMP1, MS4A7, PIK3IP1, PTPRE, NPY4R, F2R, SLC7A8, TNFSF4, PIGR, HFE, TPCN2, EDA2R, ACE, FGFR1, ZDHHC9, SLC27A1, LMTK2, ZDHHC5, SLC7A5, NIPA2, IL20RB, DLL4, NETO2, SLC12A8, TLR5, SEMA4G, PTPRS, PCDH18, SLC7A1, RELT, TMEM117, ADGRL1, SLC1A3, SLC6A11, LRFN1, SLC20A2, CSF1R, PSEN2, STX2, ACKR5, NPC1, IL27RA, SLC9A6, MANSC1, CEMIP2, HLA-DQB1, CYB561A3, DNER, SLAMF8, TNFRSF19, SLCO2B1, PIEZO2, AMIGO2, ICAM4, MPZL1, P2RY13, SLC26A9, PVR, TNFRSF14, CALCRL, TMEM178B, CD6, ADAM23, ILDR1, ADGRG6, GJB7, GPR171, SEMA6C, KCNK13, ELAPOR2, REEP5, VANGL1, PCDHGC3, SLC26A2, TNFRSF1B, PHTF2, KIAA0040, VSTM4, PTGER4, ADGRA1, TLR7, LHFPL4, KCND1, SLC28A3, TM7SF3, COLEC12, SLC16A1, PRRG1, GRAMD1A, SLC6A8, LTB4R, TRPA1, CD99L2, SLC9A8, TMEM127, PNPLA6, KCNJ18, GPNMB, KEL, IL11RA, TENM3, NIPAL3, NOTCH2, SLC5A6, TMEM64, P2RY10, SEMA4D, ITGAL, SLC4A11, BTN3A2, SLC36A1, SLCO3A1, ATP8B1, SEC61A1, TMPRSS11E, IER3IP1, TNFRSF21, MME, CD70, IL10RA, CHRM1, FAP, VSIR, KIT, ADGRE5, PTAFR, NECTIN2, SLC38A1, CDHR2, PLXNB2, PCDH9, LRIG3, ACER3, PLPP1, SUSD4, CLCN6, PCDHGA12, NECTIN3, EFCAB14, SLC7A11, HEG1, CCR2, CYYR1, MARVELD1, IFITM1, TSPAN15, GPR161, ENG, CX3CR1, SLC37A2, TMEM132A, IL4R, PCDHGA10, EFNB2, PCDHGB1, CLDN19, CD226, NRXN3, CLDN1, CD163, NRP1, BMPR1B, PLXDC2, EPHA1, ABCC4, DAGLB, CD93, TMEM123, SCNN1G, CDC50A, ACVR1, GPR146, MST1R, SLC71A2, PCDH1, DSC3, SLC2A1, SLC22A5, FIBCD1, PRRT3, CDH6, PLA2R1, SLC9A7, CNNM4, GABRB3, PCDHGB5, SLC60A2, MS4A6A, GPRC5A, CD53, CADM4, FZD3, KCNJ5, TAP1, PCDHA12, GJC1, SLC2A10, LNPEP, LGR5, SLC1A5, ELFN2, PCDHGB2, CHRNA7, SV2A, BTNL9, IFNLR1, IL7R, CDH5, TLR1, ITGA11, LRP5, TNFSF8, SLC16A14, EMCN, LRIG1, ITGB7, TRPV4, PARM1, SYT11, FXYD6, SCN4B, TSPAN5, CD5, GPR157, ATP8B2, ALCAM, SIGLEC7, ITGAM, SV2B, SGMS1, ITGA4, SLC12A4, PECAM1, ADAM17, MARVELD3, CD302, CNTNAP2, SMIM14, SLC26A11, JAML, CYB561, PDGFRB, SGMS2, GABRA5, IL10RB, TMEM192, BMPR2, EPHA4, PCDHGC4, CADM3, SLC39A6, BTN3A1, SLC16A5, LEPR, BDKRB2, STX12, NPDC1, CYBRD1, DDR2, SCNN1A, CD46, MUC15, LRRC4B, ERMAP, CDHR1, PIEZO1, SLC60A1, LAMP3, ANO9, SCN2B, HCN3, TM2D3, ADORA2A, RYK, TRPM4, CD80, TMEM259, ERBB3, TNFSF10, SEMA4A, ADCY7, ABCG1, NEO1, SLC15A2, ATP2B1, TMEM51, BTN3A3, PANX1, PTGFR, SLC2A13, TMEM184B, SLC6A15, CX3CL1, ADAM9, ATP11C, L1CAM, SLC6A2, ACVR1B, PODXL, SORL1, NNT, BOC, IL21R, ANTXR2, AQP1, TMEM179B, P2RY6, ATP8B3, MR1, MARCHF4, SUSD2, ANPEP, DAG1, ACVR2B, SEZ6L2, DNAJC5, NTRK2, CD84, TMEM248, LRP11, HCN4, PTPRM, ABCB9, ITGB2, EPHB4, STX3, MARVELD2, SLC38A2, GJA3, HGSNAT, CDH3, MRC2, SLC17A5, TNFRSF4, IL1RAP, ABCC6, VLDLR, ABCC3, SLITRK5, ANO6, STX7, CD38, ENPP4, SLC36A4, ORAI2, LDLR, SLC11A2, PTGFRN, PRRG4, GJB2, SCARB2, LRRC8A, RNF43, STRA6, ERBB2, SLC71A1, CACHD1

Column: Supplemental_Tables.xlsx-Supplemental_Table_S5-Unnamed_7
Genes (447): MYO10, CYB561A3, C6orf89, DNAAF19, PDE4A, JUP, EHD3, LPP, NCSTN, RNF150, THSD1, HSP90AB1, PLBD2, EPHA5, OCA2, GPR180, CLCN7, COL17A1, HYCC2, LMAN2, TTC17, ECE1, VANGL1, HM13, ERC1, SORBS1, SLC27A1, WBP1L, PARM1, STT3A, ROBO3, KCNN1, DRAM1, FER, FNDC3A, KLRG2, ANKRD13A, SCD, PCDH18, SNX9, ICOSLG, EZR, PLD3, PARD3, DCBLD1, ACHE, SLC30A5, DSP, CEACAM6, LRRC8A, LRIG1, PI4KA, SLC2A6, JAG1, KREMEN2, EPS8L2, SYT1, ITGB4, SYT3, ATP13A1, ADD3, ATG9A, TMPRSS2, NIPAL2, PHTF1, GPC1, TMEM125, AP2M1, PI4K2A, TOLLIP, MYO1C, REPS1, ATG9B, FAT1, SDC1, MAP4, MARCHF8, ROR2, IL17RA, MRPS6, TM2D1, B4GALT1, GALNT10, PXK, IL17RE, DLG5, TGOLN2, LAMP1, PPP1R16A, KCNJ5, MARVELD1, MEGF8, MLEC, TM9SF4, CD177, CA12, FRAS1, ATP6AP1, EDA2R, RYR2, VOPP1, SLC29A2, SLC71A2, MAGT1, TENM4, CD83, HSP90AA1, DGCR2, MCTP1, MSN, DISP1, ADAM17, CLPTM1, MARK2, TJP2, TM9SF1, BTN3A1, CLTC, HGSNAT, LDLR, PGAP1, GLG1, LILRB3, TAP1, APBB1, ADIPOR2, CLCN6, ENOX1, PLA2R1, ATP1A1, SULF2, ITSN1, SLC9A8, CDCP1, SPPL2A, NNT, CLSTN1, RAB3B, TMEM134, INSR, PTPN13, M6PR, NIPA2, PICK1, ACVRL1, SLC35F5, EPB41L2, SHROOM2, EXOC1, ACER3, GOLM1, DNAJC5, MYH9, SLC1A3, SLC43A3, BCAM, RIPK1, CNTNAP3B, SYNE2, GABRE, STEAP3, TMEM178B, NOMO3, HLA-DOA, TPCN2, CAMK2G, DAB2IP, SCAMP1, NOMO1, ADAM23, LRFN1, ITGB2, STIM1, FNDC3B, SEMA4F, TMEM231, TPCN1, NIPAL3, NCKAP1, RHOBTB2, TMEM245, PLXNB2, PILRB, MAGI1, DST, ADAM8, TCAF2, MACF1, RAC1, ITFG1, ICAM1, COL6A2, CDC42SE1, ERMP1, SLC22A15, ADGRE5, GPNMB, CTNNA1, SLC16A14, F11R, IL20RB, SEMA4D, IL6R, NRP2, MAPKAP1, ENO1, PNPLA6, PTK2B, RNF149, ZDHHC20, NUP210, DAG1, SVIL, BBS2, IGSF9, PTK7, FAS, ITGA11, LGR6, TCHP, AKAP11, TGFBR3, SLC38A7, FLNA, EFCAB14, TSPAN11, UBE2D3, CYTH2, XG, KCNMB1, SYNGR2, SLC37A2, ACTN1, EFNB1, NLGN4Y, TAPBP, TMEM87A, LRPAP1, TMEM54, ENOX2, CDK5, SUCO, TMPRSS4, TMEM51, SYTL1, FAM171A1, CTNNB1, ITGA5, TMEM259, SLC2A8, DDR1, C3orf52, SLC4A3, EHD2, WDR13, ABCB6, MYLK, TCTN2, TMC8, TULP3, ANXA1, PPP1R9B, SEMA4B, ATP2C2, SYK, ZDHHC5, SIGLEC10, PAM, LYSMD4, SIDT2, CALR, STX6, APP, SPPL3, USP8, MBOAT2, SLC31A1, CCNY, MFGE8, TNK2, UGT8, SNN, NKTR, C1QTNF1, IL17RB, SLC30A6, NCKAP1L, IRS1, SLC39A11, TRIP6, ATRN, SYMPK, SGMS1, CTNS, NPC1, OSMR, PCDH1, SCARA3, IQGAP1, ROBO1, MYOF, CNTNAP3, CNST, TMPRSS15, PTK6, GRAMD1A, SLC3A2, THBS1, RHBDD3, TAS1R3, SULF1, CLCN4, TM9SF3, JTB, HSPA8, KANK1, CYB561, PTPRZ1, UTRN, TMBIM1, ABCG1, SLC38A10, PICALM, DIAPH1, CEACAM1, RHBDF2, MST1R, CD44, CANT1, ADAM28, RTN4, CSF2RB, CDH23, MYO1G, SCAMP5, TMC6, TNFRSF19, STX3, RNF13, CKAP4, PRLR, TFRC, ZDHHC9, TMEM184A, AGRN, EXOC7, ATP8A2, DSC3, ADAM9, SMAP1, KIAA0319L, CD6, PTPRF, LMBR1, PLD1, ANK3, ZNRF3, SFT2D2, PKP2, AAK1, BTNL9, ST8SIA4, FCMR, SEC61A1, SLC8B1, SHISA9, EPB41, ASPH, CDH8, MBTPS1, IL1RAP, GNB1, TMEM192, TNFRSF25, PLB1, QSOX2, SUSD2, TMEM248, CDK16, ANKH, LMF2, PACSIN2, ADGRL1, PTPN22, RHBDF1, SCUBE3, CYTH1, PIK3C2A, MARK3, CLMP, KEL, TMEM59, PIP5K1A, PRKCH, TLN1, DNM2, BDKRB2, MPZL1, TMED10, SSH1, WWP1, SCAP, LDLRAD3, BBS1, BBS9, RNF19A, CSMD1, SLC19A1, KCNK5, STX4, KMT2E, PHTF2, SPPL2B, TM7SF3, P4HB, IFNGR1, LY75, CHPF2, TMEM181, TLR5, ARL4C, POMT1, OSTM1, IGSF8, GNAI2, RASA3, TNFRSF10B, ZFYVE27, TENM2, ITGA3, CLSTN3, TMEM184B, OGT, LCP1, PKP3, GGT5, ABCB9, ORAI2, SLC37A1, ACVR1B, GTPBP1, SLC26A9, ADD1, PIGN, PLPPR2, CX3CL1, VAMP4

Column: Supplemental_Tables.xlsx-Supplemental_Table_S8-Unnamed_1
Genes (28): TNFRSF19, HR, PARP9, ESRP1, TTI1, FKBP9, OCA2, UHMK1, PARM1, UBE3B, MYH14, CSF2RB, TYK2, SMYD4, CUL4A, RPS6KC1, SEMA6A, CDH23, KREMEN1, KIT, TCERG1L, ARAP2, CDKAL1, SPIB, TNN, MYO7A, PDE4B, IL34

Column: Supplemental_Tables.xlsx-Supplemental_Table_S9-Supplemental_Table_S9_Primer_sequences_designed_for_RT-qPCR_RT-PCR_amplification_of_selected_transcripts
Genes (10): ATP1A1, SUSD4, CDH23, PARM1, FAM171A1, CLASP1, CSF2RB, MYO3A, SPIB, TLN1
